Gene lists read by software from the paper's tables and supplementary files (Rummagene). Names were converted to human gene symbols, whatever the organism studied; row order is not kept.

Genes (10): F2 F5 F12 F3 F8 ATP5PF F11 F9 F10 F7
Column: pharmaceutics-13-00523.nxml--Batch_No
Caption: The evaluation of fractional factorial screening batches of prepared SLN is shown in **Table 5**  Evaluation of fractional factorial design batchesHomogenization Speed (RPM)F1F2F3F4F5F6F7F8F9F10F11F12F13F14F15F16

Paper: PMC8068826
